Source: Rummagene, which extracts columns of genes from supplementary tables. Genes are given as human symbols even where the study used another organism, and not in the table's order.

Genes (13): ACVRL1, KCNK3, BMPR2, EIF2AK4, CAV1, TOPBP1, BMPR1B, SMAD4, KCNA5, GDF2, SMAD9, NOTCH3, ENG
Column: 12931_2018_789_MOESM1_ESM.docx-0-Gene; 12931_2018_789_MOESM1_ESM.docx-1-Gene
Caption: All samples were completed to perform high-quality genetic testing. Initially, a total of **1**  Table S1. PAH panel genes. Table S2. Variants of unknown significance (VUS) detected in the panel genes. Table S3. CNVs in ENG and ACVRL1 by panelcn.MOPS and MLPA. Table S4. Genotype-phenotype correlation between biallelic EIF2AK4 mutations carriers and other PAH patients. Figure S1. Molecular genetic testing schedule. Figure S2. 4 HPAH families without an identified causative mutation. Figure S3. GC content in BMPR2, ENG and ACVRL1. (DOCX 1809 kb)

Paper: PMC5944100
